Paper: PMC5897946
Source: Rummagene, which extracts columns of genes from supplementary tables. Genes are given as human symbols even where the study used another organism, and not in the table's order.

Column: 12898_2018_170_MOESM8_ESM.xls-Sheet1-genesymbol
Caption: SNPs and associating their genetic variation to measurements of spottiness. An initial set of 11**8**  Additional file 8. Transcripts in KEGG hit
Genes (5): EDNRB, ADCY8, ADCY1, MAP2K2, ADCY2
